Source: Rummagene, which extracts columns of genes from supplementary tables. Genes are given as human symbols even where the study used another organism, and not in the table's order.

Genes (295): ALX1 ALX3 AR ARGFX ARNT ASCL1 ATF4 BACH1 BCL11B BCL6 BHLHE22 BHLHE40 BHLHE41 CEBPG CRX CTCFL DMRT1 DRGX E2F1 E2F2 E2F4 E2F6 EBF1 EBF2 EGR1 EGR3 EGR4 ELF1 ELF4 ELK1 ELK3 EMX1 EMX2 EN1 EN2 EOMES ERF ESR1 ESX1 ETV1 ETV2 ETV5 EVX1 EVX2 FIGLA FOSB FOXA1 FOXA2 FOXA3 FOXC1 FOXC2 FOXD1 FOXD2 FOXD3 FOXE1 FOXF2 FOXG1 FOXI1 FOXK1 FOXK2 FOXL1 FOXO1 FOXO3 FOXO4 FOXO6 FOXP1 FOXP2 FOXP3 GABPA GBX1 GBX2 GCM1 GFI1B GLIS2 GLIS3 GSC GSC2 GSX1 GSX2 HES1 HES2 HES5 HES7 HEY1 HEY2 HIC2 HIF1A HINFP HLF HNF1A HNF4A HNF4G HOXA1 HOXA2 HOXA7 HOXB3 HOXB5 HOXD10 HOXD11 HOXD12 HOXD3 IKZF3 INSM1 ISL1 ISX JUN KLF1 KLF10 KLF11 KLF12 KLF14 KLF15 KLF16 KLF17 KLF2 KLF4 KLF5 KLF6 KLF7 KLF9 LBX1 LBX2 LEF1 LHX5 LHX6 LHX9 MAF MAFA MAFG MAFK MAZ MEIS1 MEIS2 MEIS3 MGA MIXL1 MSC MSGN1 MXI1 MYB MYC MYF6 MYOD1 MYOG MZF1 NEUROD1 NFAT5 NFATC1 NFATC2 NFE2 NFE2L1 NFE2L2 NFIC NFIX NFYB NHLH1 NHLH2 NKX2-1 NKX2-2 NKX6-3 NOTO NR1D1 NR1H2 NR1H4 NR2C2 NR2E1 NR2F1 NR2F6 NR4A1 NR5A1 OSR1 OTX2 PATZ1 PAX4 PAX6 PBX3 PDX1 PITX1 PITX2 PLAG1 POU6F1 PPARA PPARD PPARG PRDM1 PRDM9 PRRX1 PRRX2 RARA RARB RAX2 RBPJ REL RELB RREB1 RUNX1 RUNX2 RUNX3 RXRA RXRB RXRG SCRT1 SCRT2 SHOX SOHLH2 SOX10 SP1 SP2 SP3 SP4 SP5 SP8 SP9 SPIC SPZ1 SREBF2 STAT1 STAT2 STAT3 STAT4 TAL1 TBR1 TBX18 TBX2 TBX20 TBX21 TBX3 TCF12 TCF3 TCF4 TCF7L1 TCF7L2 TCFL5 TFAP2A TFAP2B TFAP2C TFAP2E TFAP4 TFCP2L1 TFDP1 THAP1 THAP11 THRB TLX1 TLX2 TP53 TP73 UNCX VAX1 VDR VEZF1 VSX1 VSX2 YY1 YY2 ZBTB14 ZBTB26 ZBTB7B ZFP14 ZFX ZIC1 ZIC2 ZIC3 ZIC4 ZIC5 ZIM3 ZKSCAN5 ZNF135 ZNF148 ZNF211 ZNF214 ZNF257 ZNF263 ZNF274 ZNF281 ZNF317 ZNF331 ZNF343 ZNF384 ZNF416 ZNF417 ZNF449 ZNF454 ZNF460 ZNF530 ZNF549 ZNF574 ZNF610 ZNF682 ZNF692 ZNF701 ZNF740 ZNF85 ZNF93 ZSCAN4
Column: 10495_2023_1924_MOESM7_ESM.xlsx-Supplementary_Table_S3-UCSC_Database

Genes (17): AR ARNT CRX E2F1 E2F2 FOXD3 FOXI1 FOXO1 FOXO3 FOXO4 FOXP3 MAZ NKX2-2 POU6F1 STAT4 VDR YY1
Column: 10495_2023_1924_MOESM7_ESM.xlsx-Supplementary_Table_S3-Intersection

Paper: PMC11263423
